Paper: PMC11236985
Source: Rummagene, which extracts columns of genes from supplementary tables. Genes are given as human symbols even where the study used another organism, and not in the table's order.

Column: 41467_2024_49996_MOESM1_ESM.pdf-0-Marker1
Genes (27): CGA, NPY, MKX, TRPM3, TENM2, PPP1R17, CSRP2, TRH, TAC3, GHRH, C1QA, NTS, GAD2, APOD, PMCH, GRIK1, POMC, TAC1, C8orf34, KISS1, SLC4A4, TRHDE, PDGFRA, AVP, NRXN3, IGFBP5, PDE3A

Column: 41467_2024_49996_MOESM1_ESM.pdf-0-Marker2
Genes (27): NCALD, PDE7B, PTGDS, FOXP2, RBPMS, SST, CHGA, RELN, CACNA2D3, CARTPT, TCF7L2, SLC1A3, SPHKAP, SLC6A11, HCRT, AGRP, SATB2, C1QC, CCK, OTP, GAL, LRRTM4, TAC3, ADCYAP1, LDB2, FABP7, SGCZ

Column: 41467_2024_49996_MOESM1_ESM.pdf-0-Marker3
Genes (26): NKAIN3, PPP1R17, LAMA3, SPARCL1, DCC, TF, DCN, TYROBP, KRT27, EPHA6, NEK10, TMSB4X, PDYN, MGP, HTATSF1, ALCAM, CLSTN2, SHISAL2B, IGSF1, TH, CARTPT, NXPH1, NTS, PENK, ESR1, GAL
